Paper: PMC9632787
Source: Rummagene, which extracts columns of genes from supplementary tables. Genes are given as human symbols even where the study used another organism, and not in the table's order.

Column: pone.0277033.s006.xlsx-Sheet1-Table_S6_STRING_identifiers_and_physical_interaction_scores_combined_score_0_200
Caption: connectivity (Fig 5); these gene products and their combined interaction scores are found in **S6 Table**  STRING identifiers and physical interaction scores (combined_score ≥ 0.200).(XLSX)  Click here for additional data file
Genes (31): ABL2 ADSS2 ALKBH2 ALOX15 ANAPC5 ANKRD28 ARID4B BLK BTRC CUL1 CXCL12 ENAH ETF1 FOXO1 FUS GSTM4 HNRNPDL IRF2BP2 JUN KAT5 LDLRAP1 LRP5 LRSAM1 MBD2 PAPOLA POT1 PSD3 RBM22 RBM25 SRSF5 SRSF9

Column: pone.0277033.s006.xlsx-Sheet1-Unnamed_1
Genes (34): BLK BLNK CD247 CIP2A CUL1 DBN1 ENAH FOXO1 FUS GPR161 HNRNPDL JUN KAT5 KLHDC8A LRP5 LRSAM1 MDM4 PGM3 RBM22 RBM25 RHOBTB1 RNF113A RPLP0 SOX13 SOX4 SRSF5 SRSF9 SUGP1 TINF2 WDR20 WNT5A ZNF362 ZNF462 ZSCAN12

Column: pone.0277033.s005.xlsx-Sheet1-Table_S5_Hub_gene_analysis_of_all_five_BRD-associated_modules
Caption: 32 BRD-associated hub genes from the violet, orange, royalblue, mediumpurple3, and steelblue modules, respectively (**S5 Table**)  Hub gene analysis of all five BRD-associated modules.(XLSX)  Click here for additional data file
Genes (260): ABHD16A ABL2 ABTB3 ACOX3 AGAP1 AGO3 ALKBH2 ALOX15 ALS2 ANAPC5 ANKH ANKRD28 AP1G2 APBA3 ARHGAP12 ARL11 ATG7 ATM ATP9B ATPAF1 B3GALT5 BICRA BLK BTBD1 BTG1 BTRC CCDC174 CCNI CD247 CD276 CD7 CDC7 CDK14 CFAP46 CFAP97 CIP2A CLASP2 CLN8 CLNS1A CMTM4 CPT2 CREB3L1 CSNK1G2 CUL1 CXCL12 CYGB CYTH2 DENND2B DENND4B DGKQ DHPS DLGAP2 DNAH7 DNLZ DPEP3 DST ECM1 EFCAB11 EID1 ELMOD2 EMP3 ENAH ERAL1 EVA1B EVL FAM171B FAM20B FARP1 FHIP1A FHIP2B FOXO1 GAREM1 GAS6 GATA3 GCLC GIPR GPATCH3 GSR GSTM1 GUCY1A1 GUCY1B1 H1-2 HARS1 HARS2 HERC3 HNRNPH3 ICE1 IDUA IL2RB IL32 IL33R INO80B IRF2BP2 ITPR3 JUN KANSL1 KAT5 KCNIP3 KCNMB4 KCTD1 KCTD12 KCTD18 KIF1B KLF5 KLHDC8A LAMA4 LARP6 LCORL LDLRAP1 LIG3 LNX2 LRP4 LRRC3C LTB MACF1 MAF MAN1C1 MAPK3 MAPK8IP2 MAST1 MAU2 MBD1 MBD2 MDFIC MDM4 MFAP3 MFSD6L MLLT11 MRPL10 MRPL32 MTLN MVB12B NAF1 NDUFAF5 NIPAL4 NPL NR2C2 NSMCE2 NUDT16 NUP50 OARD1 ODF2L OTUD5 P2RY1 P4HA2 PARM1 PDCD7 PDS5A PEG10 PGM3 PIDD1 PLAA PLEKHA1 PLEKHG3 PLPP2 PPM1H PPP2R3A PROSER1 PROX1 PSD PSD3 PSD4 PSMG4 PTGR2 PTPRG R3HCC1L RAB5B RAB7A RARS2 RASAL1 RBM15 RBM25 RBSN RDH13 RENBP RETREG1 RGS20 RHEX RHOBTB1 RNF113A RPLP0 RREB1 RUBCNL SDCCAG8 SEMA4C SEMA4F SFT2D1 SFT2D3 SGCA SGPL1 SLC27A2 SLC29A2 SLC36A4 SLC4A8 SMAD9 SMPD2 SMYD5 SNRK SOX13 SOX4 SPMIP7 SRBD1 SRC STARD10 STARD9 STIM1 STX10 STX16 STYK1 SUGP1 SYK TBC1D17 TCTN1 TGDS THAP1 TJP2 TLCD3A TLL2 TM2D3 TNFSF8 TOMM22 TONSL TRAK1 TREML1 TRERF1 TRMT44 TSC22D4 TUBA1C TUBB1 UBFD1 UBQLN4 UROS USP42 VAMP8 VEGFB VEGFC VIPAS39 VPS28 VRK3 WDR20 WNT5A XPC YTHDF1 ZAN ZBTB12 ZBTB46 ZC3H7A ZC3HAV1 ZCCHC2 ZNF175 ZNF280B ZNF300 ZNF311 ZNF346 ZNF35 ZNF462 ZNF592 ZNF605 ZNRD2 ZSCAN12
